Paper: PMC9632356
Gene lists read by software from the paper's tables and supplementary files (Rummagene). Names were converted to human gene symbols, whatever the organism studied; row order is not kept.

Column: supp_mcs.a006234_Supplemental_Tables.docx-1-Gene
Caption: Supplemental Material
Genes (50): MET, RBM10, POLE, PTEN, SMARCA4, CDKN2A, CCND1, NOTCH1, APC, DDR2, FBXW7, MSH3, SOX2, KEAP1, PIK3CA, NRAS, ACVR2A, TERT, TP53, RIT1, BRAF, ARID1A, PIK3R1, RET, SMAD4, ALK, RB1, KRAS, KIT, EYS, CBL, FGFR1, EGFR, JAK2, TCF7L2, PDGFRA, ROS1, CCNE1, U2AF1, AKT1, MDM2, MYC, CDK6, FGFR3, FGFR2, NFE2L2, CTNNB1, HRAS, STK11, NKX2-1
